Gene lists read by software from the paper's tables and supplementary files (Rummagene). Names were converted to human gene symbols, whatever the organism studied; row order is not kept.

Genes (56): ADD1, ANKRD11, APBB1IP, ARHGDIB, CAB39L, CARS1, CCL3, CFAP144, CORO2B, CYFIP1, DAGLA, GARNL3, GPR21, GREB1L, HIVEP2, HNRNPR, IL15RA, IP6K3, ITGB7, JAK1, KCTD1, KSR1, LCP1, LHFPL2, LSP1, MICAL3, MX1, MYO18A, MYT1, NAA60, NCK1, NCOR2, OSCAR, P2RY12, PAK4, PDCD1LG2, PDE9A, PKNOX2, PLEKHG3, PSMG2, RAPGEF3, RCN3, RPA3, SLC26A5, SOD3, SPATA2, TBC1D24, THRA, TJAP1, TNK2, TP53BP1, TRIM2, UBE2L6, WIPF1, XRCC4, ZMIZ1
Column: 401_2024_2694_MOESM10_ESM.xlsx-MBM_n_21-Unnamed_2

Genes (31): AIF1, ANKRD11, APBB1IP, CCL3, CFAP144, CORO2B, DAGLA, GREB1L, HCK, IL15RA, ITGB7, KCTD1, KSR1, LCP1, MICAL3, MX1, NAA60, NCOR2, OSCAR, P2RY12, PAK4, PDCD1LG2, RCN3, RPA3, SOD3, SPATA2, SYK, TBC1D24, TNK2, UBE2L6, ZMIZ1
Column: 401_2024_2694_MOESM11_ESM.xlsx-Tabelle1-Unnamed_0

Genes (23): AIF1, ANKRD11, APBB1IP, CFAP144, CORO2B, DAGLA, GREB1L, HCK, IL15RA, KCTD1, KSR1, LCP1, MICAL3, MX1, NCOR2, PAK4, RCN3, SOD3, SPATA2, SYK, TBC1D24, UBE2L6, ZMIZ1
Column: 401_2024_2694_MOESM12_ESM.xlsx-Tabelle1-Unnamed_8

Genes (1081): ACAA2, ACAT2, ACD, ACOT7, ACP1, ACTB, ACTG1, ACTL6A, ACTN4, ACTR3, ACYP1, ADRM1, AHCY, AHI1, AIF1, AIP, AKR1A1, AKR1B1, AKR7A2, ALYREF, ANAPC11, ANAPC15, ANKRD35, ANLN, ANP32A, ANP32B, ANP32E, ANXA2, ANXA5, AP1M1, AP1S1, AP1S2, AP2S1, AP3S1, APOBEC3B, APOBEC3C, APOBEC3G, APOBEC3H, APOLD1, ARF5, ARHGAP11A, ARHGAP19, ARHGDIA, ARHGEF39, ARL3, ARL6IP1, ARL6IP6, ARPC1B, ARPC2, ARPC3, ARPC4, ARPC5, ARPC5L, ASF1B, ASPM, ATAD2, ATAD5, ATP1B3, ATP5F1A, ATP5F1B, ATP5F1C, ATP5IF1, ATP5MC1, ATP5MC2, ATP5MC3, ATP5MF, ATP5MG, ATP5MJ, ATP5MK, ATP5PB, ATP5PF, ATP5PO, AURKA, AURKAIP1, AURKB, BACC1, BANF1, BARD1, BAZ1B, BCL2L12, BIRC5, BLM, BLOC1S1, BLVRA, BOLA3, BRCA1, BRCA2, BRIP1, BSG, BST2, BUB1, BUB1B, BUB3, BUD31, C11orf98, C12orf75, C21orf58, CACYBP, CALM2, CALM3, CALR, CAMK1, CAP1, CAPZA1, CAPZB, CARHSP1, CASP3, CBX1, CBX3, CBX5, CCDC167, CCDC18, CCDC34, CCL3, CCL4L2, CCNA2, CCNB1, CCNB2, CCNE2, CCNF, CCT2, CCT3, CCT4, CCT5, CCT6A, CCT7, CCT8, CD151, CD38, CD59, CD63, CD74, CD8A, CD8B, CDC123, CDC20, CDC25B, CDC27, CDC45, CDC6, CDC7, CDCA2, CDCA3, CDCA4, CDCA5, CDCA7, CDCA7L, CDCA8, CDK1, CDK2, CDK2AP2, CDK4, CDK5RAP2, CDKN2A, CDKN2C, CDKN3, CDT1, CENPA, CENPE, CENPF, CENPH, CENPK, CENPL, CENPM, CENPN, CENPO, CENPP, CENPQ, CENPS, CENPU, CENPW, CENPX, CEP128, CEP15, CEP152, CEP192, CEP43, CEP55, CEP57, CEP57L1, CEP78, CFL1, CHAF1A, CHAF1B, CHCHD1, CHCHD2, CHD4, CHEK1, CIAO2A, CIP2A, CISD2, CIT, CKAP2, CKAP2L, CKAP5, CKLF, CKS1B, CKS2, CLEC2D, CLIC1, CLN6, CLSPN, CLTA, CMC2, CNIH4, CNPY3, CNTRL, COA3, COMMD4, COPE, COPS3, CORO1A, COTL1, COX17, COX20, COX5A, COX6A1, COX6B1, COX6C, COX7A2, COX7B, COX8A, COXFA4, CPAP, CRIP1, CSE1L, CSNK2B, CSRP1, CTLA4, CTNNAL1, CTPS1, CTSB, CTSW, CXCL13, CYB5A, CYB5B, CYC1, CYCS, DAZAP1, DBF4, DBI, DCAF7, DCPS, DCTN2, DCTN3, DCTPP1, DCXR, DDB2, DDOST, DDX11, DDX39A, DDX39B, DEK, DEPDC1, DEPDC1B, DERA, DGKH, DHFR, DHX15, DIAPH3, DLGAP5, DNAJC15, DNAJC8, DNAJC9, DNMT1, DNPH1, DONSON, DPM2, DSCC1, DSN1, DTL, DTYMK, DUSP23, DUSP4, DUT, DYNC2I2, DYNLL1, DYNLT2B, E2F1, E2F8, EBP, ECT2, EED, EEF1E1, EID1, EIF1AX, EIF2S2, EIF3A, EIF4A1, EIF4A3, EIF4E, EIF4EBP1, EIF4H, EIF5A, ELAVL1, ELOB, ELOC, ELOVL1, ELP5, EMC9, ENO1, ENSA, ENTPD1, ENY2, ERH, ESCO2, ETFA, ETFB, EWSR1, EXO1, EXOSC3, EXOSC8, EXOSC9, EZH2, FABP5, FAF1, FAM111A, FAM111B, FAM3C, FANCA, FANCB, FANCD2, FANCG, FANCI, FANCL, FBXO5, FDPS, FEN1, FIBP, FIGNL1, FIRRM, FKBP1A, FKBP3, FN3KRP, FOXM1, FUBP1, FUNDC2, FUT8, GALM, GAPDH, GBP1, GDI2, GEN1, GET3, GGCT, GGH, GINS2, GLO1, GLRX3, GMNN, GMPS, GNG5, GPAA1, GPI, GSTM1, GSTO1, GSTP1, GTF2A2, GTF3C5, GTF3C6, GTSE1, GUSB, GZMA, GZMB, H1-2, H1-3, H1-4, H1-5, H2AC11, H2AC13, H2AC14, H2AC17, H2AC20, H2AX, H2AZ1, H2AZ2, H2BC9, H3-3A, H3C2, H3C4, H4C3, HACD3, HADH, HAT1, HAUS1, HAUS4, HAUS8, HAVCR2, HCFC1R1, HDAC1, HDAC2, HDGF, HELLS, HIGD1A, HINT1, HINT2, HIRIP3, HJURP, HLA-DMA, HLA-DMB, HLA-DPA1, HLA-DPB1, HLA-DQA1, HLA-DQB1, HLA-DRA, HLA-DRB1, HLA-DRB5, HLTF, HMGA1, HMGB1, HMGB2, HMGB3, HMGN1, HMGN2, HMGN3, HMGXB4, HMMR, HNRNPA0, HNRNPA1, HNRNPA2B1, HNRNPA3, HNRNPAB, HNRNPC, HNRNPD, HNRNPF, HNRNPK, HNRNPM, HNRNPR, HNRNPU, HP1BP3, HPF1, HPRT1, HSBP1, HSD17B10, HSP90AA1, HSP90AB1, HSP90B1, HSPA8, HSPD1, HSPE1, IAH1, ICMT, ID3, IDH2, IER3IP1, IFI16, IFI27L1, IFI27L2, IFI6, IFNG, IFT25, ILF2, ILF3, ILK, IMMT, IMPDH2, INCENP, IRAG2, ITGAE, ITGB1BP1, ITGB3BP, ITM2A, ITM2C, JPT1, KATNAL1, KATNBL1, KCNQ5, KGD4, KHDRBS1, KIF11, KIF14, KIF15, KIF18A, KIF18B, KIF20A, KIF20B, KIF22, KIF23, KIF2A, KIF2C, KIF4A, KIFC1, KIR2DL4, KNL1, KNSTRN, KNTC1, KPNA2, KPNB1, LAG3, LAGE3, LAMTOR2, LAP3, LBR, LCP1, LDHA, LGALS1, LIG1, LMCD1, LMNB1, LMNB2, LRR1, LRRC45, LRRC59, LSM2, LSM3, LSM4, LSM5, LSM6, LSM7, LSP1, LUC7L2, LY6E, LYST, MACROH2A1, MAD2L1, MAD2L2, MAGOH, MAGOHB, MANF, MAP4K1, MAPRE1, MASTL, MAT2A, MAZ, MCM10, MCM2, MCM3, MCM4, MCM5, MCM6, MCM7, MCMBP, MCRIP1, MCUR1, MDH1, MEA1, MED30, MELK, MGME1, MICOS10, MIF, MIS18A, MIS18BP1, MKI67, MLH1, MMADHC, MMS22L, MND1, MOB1A, MPC1, MPC2, MPDU1, MPHOSPH9, MPST, MRPL11, MRPL12, MRPL13, MRPL17, MRPL27, MRPL28, MRPL37, MRPL51, MRPL52, MRPS11, MRPS14, MRPS16, MSH2, MSH6, MT1E, MT2A, MTCH2, MTFR2, MTHFD1, MTHFD2, MXD3, MYBL2, MYCBP, MYL6, MYL6B, MYO7A, MZT1, MZT2A, MZT2B, NAA38, NABP2, NAP1L1, NASP, NCAPD2, NCAPD3, NCAPG, NCAPG2, NCAPH, NCAPH2, NDC1, NDC80, NDUFA1, NDUFA11, NDUFA12, NDUFA13, NDUFA2, NDUFA6, NDUFA7, NDUFA9, NDUFAB1, NDUFAF3, NDUFB1, NDUFB10, NDUFB11, NDUFB2, NDUFB3, NDUFB4, NDUFB6, NDUFC2, NDUFS3, NDUFS6, NDUFS7, NDUFS8, NDUFV2, NEDD8, NEIL3, NEK2, NELFCD, NELFE, NENF, NFATC2IP, NHP2, NKG7, NME1, NME2, NNT, NONO, NOP10, NOP56, NPM1, NRM, NSD2, NTAN1, NUCB2, NUCKS1, NUCLEOLIN, NUDC, NUDCD2, NUDT1, NUDT21, NUDT5, NUF2, NUP107, NUP37, NUSAP1, NUTF2, ODC1, ODF2, OIP5, OLA1, ORC6, OXCT1, P4HB, PA2G4, PABPN1, PAFAH1B3, PAICS, PAQR4, PARK7, PARP1, PARP2, PARPBP, PARVB, PARVG, PBK, PBRM1, PCBP1, PCBP2, PCLAF, PCMT1, PCNA, PCNT, PDAP1, PDCD1, PDCD5, PDIA6, PDLIM7, PDS5B, PFKL, PFN1, PGAM1, PGK1, PHB1, PHF19, PHF5A, PHGDH, PHPT1, PIMREG, PIN1, PKM, PKMYT1, PLAAT3, PLGRKT, PLK1, PLK4, PLP2, PMF1, PMVK, POC1A, POLA1, POLA2, POLD1, POLD2, POLD3, POLE2, POLQ, POLR2E, POLR2G, POLR2H, POLR2J, POLR2K, POLR2L, POLR3K, POMP, POP4, POP7, PPA1, PPDPF, PPIA, PPIB, PPIF, PPIG, PPIH, PPM1G, PPP1CA, PPP1CC, PPP2CA, PPP4C, PRC1, PRDX1, PRDX2, PRDX3, PRDX5, PRDX6, PRELID1, PRIM1, PRIM2, PRKDC, PRPF38A, PRPF40A, PRPS2, PRPSAP1, PRR11, PSIP1, PSMA1, PSMA2, PSMA3, PSMA4, PSMA5, PSMA6, PSMA7, PSMB1, PSMB10, PSMB2, PSMB3, PSMB5, PSMB6, PSMB7, PSMB8, PSMB9, PSMC1, PSMC2, PSMC3, PSMD1, PSMD13, PSMD14, PSMD2, PSMD4, PSMD7, PSMD8, PSME2, PSMG1, PSMG2, PSRC1, PTBP1, PTGES3, PTMA, PTMS, PTPN7, PTTG1, PUF60, PXMP2, PYCARD, RAB11A, RAB11B, RAB1B, RAB27A, RAB5IF, RAB8A, RAC1, RAC2, RACGAP1, RAD21, RAD23A, RAD51, RAD51AP1, RAD51C, RAD54L, RALY, RAN, RANBP1, RANGAP1, RBBP4, RBBP7, RBBP8, RBL1, RBM17, RBM42, RBM8A, RBMX, RBPJ, RBX1, RCC1, RCC2, RDX, RECQL, REEP4, RER1, RFC1, RFC2, RFC3, RFC4, RFC5, RFWD3, RHEB, RHOA, RMI2, RNASEH2A, RNASEH2B, RNASEH2C, RNPS1, ROMO1, RPA1, RPA3, RPL22L1, RPL26L1, RPL39L, RPS27L, RRM1, RRM2, RRP7A, RSRC1, RTN3, RTRAF, RUVBL2, RYR2, SAC3D1, SACK1D, SAE1, SARNP, SASS6, SCCPDH, SCLT1, SCMH1, SDF2L1, SEC11A, SEC61B, SELENOH, SEM1, SEPTIN7, SERBP1, SERF2, SET, SF3A2, SF3B2, SF3B4, SF3B5, SFPQ, SFXN1, SGO1, SGO2, SH2D1A, SH3BGRL3, SHCBP1, SHMT1, SHMT2, SIRPG, SIVA1, SKA1, SKA2, SKA3, SLBP, SLC1A4, SLC1A5, SLC25A11, SLC25A3, SLC25A5, SLC29A1, SLC2A8, SLC43A3, SLF1, SLIRP, SMARCB1, SMC1A, SMC2, SMC3, SMC4, SMCO4, SMS, SNRNP25, SNRNP40, SNRPA, SNRPA1, SNRPB, SNRPC, SNRPD1, SNRPD3, SNRPE, SNRPF, SNRPG, SNX1, SNX5, SOD1, SPAG5, SPATS2L, SPC24, SPC25, SPCS2, SPDL1, SPTSSA, SQLE, SRI, SRP14, SRP9, SRPK1, SRRM1, SRSF1, SRSF10, SRSF2, SRSF3, SRSF4, SSNA1, SSR3, SSRP1, STAG1, STIL, STIP1, STMN1, STMP1, STOML2, SUB1, SUCLG1, SUMO1, SUMO2, SUMO3, SUPT16H, SUV39H1, SUV39H2, SUZ12, SYNCRIP, TACC3, TAF15, TALDO1, TAP1, TCERG1, TCF19, TCP1, TEDC1, TESC, TEX30, TFDP1, THOC3, THRAP3, TIMELESS, TIMM10, TIMM17A, TIMM23, TIMM8B, TIPIN, TIPRL, TK1, TMBIM6, TMEM106C, TMEM107, TMEM109, TMEM14A, TMEM14B, TMEM14C, TMEM160, TMEM167A, TMEM18, TMEM258, TMEM70, TMPO, TMSB4X, TMUB1, TMX1, TNFRSF9, TOMM5, TOP2A, TOPBP1, TOX, TOX2, TPGS2, TPI1, TPM3, TPM4, TPR, TPRKB, TPX2, TRA2B, TRAPPC1, TRIM28, TRIP13, TRNAU1AP, TROAP, TTF2, TTK, TUBA1B, TUBA1C, TUBA4A, TUBB, TUBB4B, TUBG1, TWF2, TXN, TXN2, TXNDC17, TYMS, U2AF1, UBA2, UBB, UBE2A, UBE2C, UBE2E3, UBE2I, UBE2L3, UBE2N, UBE2S, UBE2T, UBL5, UBR7, UCHL5, UHRF1, UNG, UQCC2, UQCR10, UQCRC1, UQCRFS1, UQCRH, UQCRQ, USP1, VBP1, VCAM1, VDAC1, VDAC3, VIM, VMA21, VOPP1, VPS25, VPS29, VRK1, WARS1, WDHD1, WDR1, WDR5, WDR54, WDR76, WWOX, XPO1, XRCC1, XRCC5, XRCC6, YBX1, YEATS4, YIF1B, YWHAE, YWHAH, YWHAQ, ZCRB1, ZDHHC12, ZGRF1, ZNF207, ZNF367, ZNF706, ZWILCH, ZWINT
Column: 401_2024_2694_MOESM13_ESM.xlsx-GSVA_gene_signatures-Unnamed_0

Genes (185): ADAM19, AJUBA, AMIGO2, ANKRD13A, ANPEP, ANTXR2, ARL4C, ASPH, ATP2B1, AXL, BCAR3, BCAT1, C12orf75, CAV1, CCN1, CD151, CDH13, CITED2, CNN2, COL12A1, COL1A1, COL1A2, COL5A1, COL5A2, COL6A1, COL6A2, CRIM1, CSF1, CXCL8, CYLD, DKK1, DKK3, DOCK5, DRAP1, E2F7, ECE1, EDIL3, EFHD2, EHBP1L1, ELK3, ELL2, EMILIN1, ENG, EPAS1, EPHA2, ERAP2, EREG, ERRFI1, EXT1, FAM20C, FBN1, FBN2, FCF1, FERMT3, FEZ2, FGF2, FLNB, FLNC, FOSL1, FSTL3, FTSJ3, FUT8, GALNT10, GAS6, GNAI2, GPR176, HDGF, HEG1, HMGA1, HSPA5, IFI6, IGFBP3, IGFN1, IL1B, IL6ST, IRS1, ISG15, ITGA11, ITGA2, ITGA5, ITGB1, ITGBL1, JUN, KANK2, KLF10, KRT81, LAMB2, LAMB3, LAMC1, LASP1, LMO7, LOX, LOXL2, LTBP1, MAP3K20, MAP4K4, MCFD2, MMP2, MT2A, MYH9, MYL6, MYLK, NCEH1, NECTIN2, NET1, NFE2L3, NFKBIA, NIBAN2, NNMT, NOTCH2, NPTX1, NR2F2, NR3C1, NRP1, OAS2, ODF2, OSMR, OXSR1, PAPPA2, PARP3, PDLIM5, PDLIM7, PLAUR, PLCB3, PLIN3, PLK2, PLOD2, PMAIP1, PML, PNPLA2, PODXL, POSTN, PPP4R1, PSME1, PTX3, PVR, PXDN, QSOX1, RAPH1, RASA1, RASA3, RBCK1, RND3, RTN4, SCG2, SDC4, SEC24D, SERPINB7, SERPINE1, SHISA5, SIPA1L3, SLC16A1, SLC38A2, SMAD3, SMURF2, SOCS5, SP100, SPATS2L, SPDL1, SPIN1, SPOCK1, SRF, SRGN, STC2, SYDE1, TAP1, TBX3, TFE3, TGFBR2, TGM2, THBS1, THSD4, TMSB10, TNIP1, TOR1B, TOX2, TPM1, TPM2, TPM4, TRAM2, UAP1, UBE2E3, VASP, VEGFA, WNT5A
Column: 401_2024_2694_MOESM13_ESM.xlsx-GSVA_gene_signatures-Verfaillie_A_et_al

Genes (16): BDNF, CCDC80, COL5A1, CRIM1, DKK3, HRH1, IL6, ITGA5, LOX, PDGFC, PODXL, SERPINE1, STC2, TPM1, VEGFC, VGLL3
Column: 401_2024_2694_MOESM13_ESM.xlsx-GSVA_gene_signatures-Verfaillie_A_et_al_1

Genes (106): ABCC3, AKR1C3, ANTXR2, ANXA1, ARL4C, AXL, BMAL2, BMERB1, BMP2, C12orf75, CARD10, CAV1, CCDC9B, CCN1, CD163L1, CDH13, CLCF1, CLMP, COL12A1, COL13A1, COL5A1, DKK1, DOCK5, DPYD, EFNB2, ERRFI1, F2RL2, FAM171A1, FAM20C, FBLIM1, FJX1, FLNB, FOSL1, FOXF1, FZD2, GAS6, GATA3, GFRA1, GLIPR1, GPR176, HRH1, ID1, IGFBP6, IL11, IL1B, IL31RA, INHBA, ITGA2, ITGA3, JUN, KCNMA1, KCNN4, LAMB3, LDOC1, LOXL2, MPP4, MT1E, MT2A, NALF1, NEGR1, NGEF, NMNAT2, NRG1, NRP1, NTN4, PAPPA, PDGFRB, PKIA, PLAUR, PODXL, PRDM1, PRSS23, PTX3, PXDN, RAB27B, ROBO4, S100A2, SACK1G, SDK1, SLC12A8, SLC14A1, SLC16A2, SLC2A1, SLFN11, SLIT2, SMAGP, SPOCD1, SPOCK1, SPRED3, STAC, STC2, STRA6, STX1A, SYNPO, SYT1, THSD4, TLE4, TLR4, TNFRSF12A, TOX2, TPBG, TPM1, TWIST2, VEGFC, VIPR1, VIT
Column: 401_2024_2694_MOESM13_ESM.xlsx-GSVA_gene_signatures-Boshuizen_J_et_al

Genes (45): ADAM12, AMOTL2, AXL, BIRC3, CCN1, CDH13, CDK14, COL13A1, CRIM1, CRISPLD2, DPYD, EFEMP1, EGFR, F2RL1, FGF2, FLNB, FOXD1, FST, FZD2, HEG1, HS3ST3A1, ITGA2, ITGA3, KCNMA1, LOXL2, MYOF, NRP1, NTM, NUAK1, OSMR, PDGFC, PODXL, S100A2, SLC22A4, SLIT2, SYNJ2, TCF4, THBS1, TLE4, TNFRSF11B, TPBG, TPM1, TRAM2, WNT5A, ZEB1
Column: 401_2024_2694_MOESM13_ESM.xlsx-GSVA_gene_signatures-Hoek_KS_et_al

Genes (48): ACP5, ADCY2, APOE, ASAH1, BIRC7, C21orf91, CAPN3, CDH1, CDK2, CDK5R1, CEACAM1, DAPK1, DCT, FAM174B, GALNT3, GNPTAB, GPM6B, GPR143, GPRC5B, GYG2, HPS4, INPP4B, IRF4, IVNS1ABP, KAZN, MBP, MICAL1, MITF, MLANA, MYO1D, NR4A3, OCA2, PHACTR1, PIR, PLXNC1, PMEL, RAB27A, RAB38, RGS20, RHOQ, RRAGD, SEMA6A, SIRPA, SLC45A2, ST3GAL6, STX7, TNFRSF14, TRPM1
Column: 401_2024_2694_MOESM13_ESM.xlsx-GSVA_gene_signatures-Hoek_KS_et_al_1

Genes (25): ANPEP, BGN, BMP4, CCN1, CDH5, COL3A1, DLL4, EDN1, EMCN, ID1, KDR, NRP1, PLAU, PLPP3, PROK2, PRRX2, RHOB, ROBO4, SOX17, SOX18, TGFB2, THBS1, THY1, VEGFA, VEGFC
Column: 401_2024_2694_MOESM13_ESM.xlsx-GSVA_gene_signatures-Hugo_W_et_al

Genes (32): ADAM12, AURKA, BCAT1, BGN, CDH11, CENPF, CKS2, COL10A1, COL11A1, COL3A1, COL5A1, COL5A2, COL6A2, COL6A3, DTL, EPYC, FAP, FN1, GREM1, INHBA, KIF2C, LOXL2, LRRC15, MMP11, NCAPG, NID2, NUAK1, RRM2, SLC16A3, SULF1, TNFAIP6, VCAN
Column: 401_2024_2694_MOESM13_ESM.xlsx-GSVA_gene_signatures-Hugo_W_et_al_1

Genes (285): ABLIM3, ADAM19, ADAMTS4, ADAMTS7, ADAMTS9, ADGRB1, AHDC1, ALAS2, ANGPTL4, ANKRD36B, ANP32B, ANPEP, APLN, AQP9, ARHGAP23, ARHGDIA, ASS1, ATAD3A, ATAD3C, ATN1, BCL3, BCL9L, BGN, BICRA, BOLA2, BOLA2-SMG1P6, BRD4, BRSK1, CADM1, CAMK2N1, CAVIN1, CBS, CBX2, CCL13, CCL2, CCZ1B, CD248, CDK11A, CDK11B, CDR2L, CEP131, CHERP, CHST1, CHST7, CKB, CKMT1A, CLIP2, CLIP3, CNN2, CNOT3, COL12A1, COL1A2, COL27A1, COL4A2, COL5A1, COL5A2, COL5A3, COL6A1, COL6A2, COL7A1, COL9A3, CRABP2, CRIM1, CRLF1, CSAG2, CSAG3, CTAG1A, CTAG2, CXCL1, CXCL5, CXCL8, CXCR5, DACT3, DEFA1, DEFA3, DLGAP4, DOCK6, ECE1, EGR1, EGR3, EHD2, EHD3, EPHA1, F8A3, FAM156B, FGFR4, FOSL1, FOSL2, G0S2, GATAD2B, GATD3, GDNF, GEM, GNB5, GOLGA8O, GOLGA8Q, GPC3, GTF2H2C, GTF2IRD2B, HBA1, HBQ1, HBZ, HNRNPA1L2, HNRNPA1L3, HOXB5, HSPA1A, IGF2BP1, IGFBP4, IGFBP5, IKBKG, IL11, ITGA5, JAG1, JUNB, KDM6B, KLF5, KLF7, L1CAM, LAT, LCN2, LIMS4, LOC102724594, LOX, LOXL2, LRRC37A, LRRC37A3, LSM12, MAGEA1, MAGEA10, MAGEA2B, MAGEA4, MAPK8IP2, MAST3, MIDN, MME, MMP1, NACAD, NBPF10, NBPF11, NBPF12, NBPF14, NBPF19, NBPF20, NBPF9, NCOR2, NDRG1, NEFL, NFASC, NFIC, NGFR, NLGN2, NOMO2, NOMO3, NOTCH2NLA, NOTCH3, NPIPA1, NPIPA5, NPIPA8, NPIPB11, NPIPB2, NPIPB6, NR4A2, NRGN, NRXN2, NT5E, NTSR1, NUDT4B, OLFML2A, OPRD1, PAGE2B, PAGE5, PCNX2, PCSK6, PDLIM1, PER2, PMEPA1, POLR2J, POLR2J2, POLR2J3, POM121, POM121C, POTEF, POTEJ, PPBP, PRKACA, PRR11, PRR12, PTGES, PTGS2, PWP2, RAC2, RASA4, RASA4B, RGPD2, RGPD3, RGPD6, RGPD8, RGS16, RGS2, RPL17, RPL18A, RPL21, RPL36A, RPL7, RPS26, RPS27, RPSA, RUMY1, RUMY2, RUMY3, RUMY4, S100A2, S100A3, S100A4, SERF1A, SERPINE1, SETD1B, SETSIP, SEZ6L2, SH3PXD2B, SKI, SLC17A9, SLC2A14, SLC35F2, SLC4A3, SLC6A6, SLX1A, SLX1B, SMN1, SNAI1, SOX9, SP140L, SP2, SPDYE1, SPDYE16, SPDYE2, SPDYE2B, SPDYE5, SPDYE6, SPHK1, SPRED3, SRGAP2, SRGAP2B, SRGAP2C, STC2, STRA6, SULT1A4, SV2A, SYTL5, TBC1D3D, TBC1D3E, TBC1D3F, TBC1D3H, TBC1D3K, TBC1D3L, TCAF1, TDRD12, TGFA, TGFB1, THBS1, TLE3, TMEM158, TMT1B, TNC, TP53I11, TPTE, TRABD2A, TTYH3, TUBA1C, TUBB2A, TUBB2B, TUBB3, TUBG2, U2AF1, UBE2S, UPK3BL1, USP36, XAGE1A, XAGE1B, ZBTB7A, ZNF469, ZNF536, ZNF674, ZNG1E, ZSWIM9
Column: 401_2024_2694_MOESM13_ESM.xlsx-GSVA_gene_signatures-Radke_J_et_al

Genes (100): ATF4, BCL11A, BCL11B, CALR, CBFB, CEBPB, CEBPG, CREB3L2, DEK, DMRT1, DR1, E2F1, E2F3, E2F8, EED, ELF4, ELF5, EN1, ETV6, ETV7, EZH2, FOXC1, FOXG1, FOXK2, FOXM1, GATA6, GATAD2A, GTF2H4, GTF3C2, HDAC2, HIF1A, HIVEP1, HMGA1, HMGB2, HMGB3, HSF1, HTATIP2, ID4, ILF2, ILF3, IRF1, KDM1A, KLF11, KLF5, LMO4, MAFG, MDFI, MED8, MLXIP, MSL3, MYBBP1A, MYBL1, MYBL2, MYC, NFE2L3, NFIB, NFIL3, NFKBIE, NMI, NSD2, PAX6, PLAGL2, PNRC1, POLR1E, RBL1, RELB, RUNX3, SAP30, SIX3, SMARCA4, SOX10, SOX11, SOX4, SOX9, SPIB, SRF, SSRP1, STAT1, SUPT5H, TAF2, TBPL1, TBX19, TCF20, TCF7L1, TEAD4, TFAP2C, TFCP2L1, TFDP1, TFDP2, TGIF2, TLE1, TRIP13, VGLL1, VGLL4, WDHD1, WWTR1, YBX1, YEATS2, ZBTB5, ZIC1
Column: 401_2024_2694_MOESM13_ESM.xlsx-GSVA_gene_signatures-Ben-Porath_I_et_al

Genes (18): CCL5, CD27, CD274, CD276, CD8A, CMKLR1, CXCL9, CXCR6, HLA-DQA1, HLA-DRB1, HLA-E, IDO1, LAG3, NKG7, PDCD1LG2, PSMB10, STAT1, TIGIT
Column: 401_2024_2694_MOESM13_ESM.xlsx-GSVA_gene_signatures-Damotte_D_et_al

Genes (39): ART3, BCL11A, CCKAR, CDH3, CENPF, CENPN, CHST3, COL9A3, CP, CXCL9, DLX5, EGFL6, EGFR, EN1, FOLR1, GDF5, HOXA9, IMPA2, KCNK5, KIFC1, KRT16, LDHB, MCM10, MCM5, MMP7, PRAME, PRKX, PTX3, RARRES1, SCRG1, SFRP1, ST8SIA1, TMSB15A, TNFRSF21, TRIM29, TTLL4, VGLL1, VSNL1, WWTR1
Column: 401_2024_2694_MOESM13_ESM.xlsx-GSVA_gene_signatures-Unnamed_11

Genes (38): ACTB, AKR1B1, ANXA2, ASNS, CCN1, CDC42EP1, DKK1, EFEMP1, FLNA, FTH1, FTL, G6PD, HEBP2, HMOX1, KCNG1, MARCKS, MGST1, MT1X, MTHFD2, MYL12A, NUPR1, PCLO, PHGDH, PSAT1, PYCR1, RAB32, SLC1A5, SLC3A2, SLC7A5, THBS1, TMSB4X, TNFRSF12A, TPM1, TPM4, TRIB3, TUBB2A, TXNRD1, UGCG
Column: 401_2024_2694_MOESM13_ESM.xlsx-GSVA_gene_signatures-Unnamed_12

Genes (51): ARHGEF39, ATAD2, AURKB, BIRC5, BRCA1, BUB1, BUB1B, CCNA2, CCNB1, CCNB2, CCNE1, CCNE2, CCNF, CDC20, CDC25A, CDC45, CDC6, CDK1, CDK2, CDKN3, CENPA, CENPE, E2F1, ESCO2, GMNN, GTSE1, HJURP, HMMR, KIF11, KIF20B, KIF23, KIF4A, MAD2L1, MCM2, MCM4, MCM5, MCM6, MKI67, MYBL2, NUF2, NUSAP1, PLK1, PRC1, RFC3, RFC4, RRM2, SACK1D, TACC3, TOP2A, TPX2, UBE2C
Column: 401_2024_2694_MOESM13_ESM.xlsx-GSVA_gene_signatures-Unnamed_13

Genes (201): ABCB5, ABCC2, ABCG5, ACCSL, ADCY1, AFF3, AHCYL2, AIF1L, ANXA13, ANXA3, APOC2, APOC4, ASAH1, ATAD3B, ATP10A, ATP6V0A4, B3GLCT, BAIAP2L2, BCAN, BFSP2, BMX, BTN2A2, C11orf96, C1orf116, C3orf85, CA14, CA5B, CABLES1, CAPN3, CARMIL1, CCL28, CDH1, CDK15, CDK2, CHADL, CHCHD6, CLCN5, CLCN7, CLDN14, CLTRN, CLYBL, CNDP1, CST2, CST5, CTSE, CUBN, CXorf65, CYP27A1, DAAM2, DACT2, DCDC2, DCT, DERA, DHRS2, DNAJA4, DNAJB7, DNAJC1, DNASE2B, DUSP10, EDNRB, ENTHD1, ENTREP1, ESRP1, FAH, FAM174B, FBXO7, FCN3, FCRL1, FKBP11, FMN1, FXYD3, GALNT3, GAPDHS, GATA4, GCNT2, GJB1, GMPR, GPRC5B, GSTP1, HACD1, HES6, HOGA1, HPS4, HSPA2, HSPB2, HTN1, IGSF8, IL12RB2, IL36RN, INPP4B, IRF4, IRX6, ISM1, KCNN2, KIF17, KIF6, KREMEN2, KRTAP19-1, LGI3, LGSN, LHFPL1, LNX2, LYPD8, LYST, LZTS1, MAT1A, MCOLN3, MET, MFSD12, MINAR1, MITF, MLANA, MLPH, MOK, MYO10, MYO1D, MYO5A, NANOS1, NSG1, NUDT8, OC90, OCA2, OR5J2, OR7C1, OR9G1, OSTM1, PAG1, PARVB, PDE11A, PFKFB2, PIR, PKLR, PLA1A, PLEKHA5, PLEKHH1, PLXNC1, PMEL, PPARGC1A, PRAME, PRDM7, PRSS21, PRSS33, PSG4, PSG9, PSMA8, QPCT, QPRT, RAB27A, RAB38, RASSF3, RENBP, RIPOR2, RNF43, ROPN1, ROPN1B, RRAGD, SAMM50, SCARB1, SDCBP, SERPINF1, SFTPC, SGCD, SLC18B1, SLC19A2, SLC25A4, SLC30A2, SLC45A2, SLC7A5, SLX9, SMCO3, SNCA, SOHLH2, SPATS1, SPSB1, SSUH2, STAT5A, STRIP2, STX3, TBC1D7, TEKTIP1, TFAP2A, TFF2, TIMM50, TKTL1, TM7SF3, TMEM117, TNFRSF14, TRIM2, TRIM51, TRPM1, TSPAN10, TTC39A, TTN, TTR, TTYH2, TYW2, UBL3, UGT2B7, VAT1, WDR81, ZNF280A
Column: 401_2024_2694_MOESM13_ESM.xlsx-GSVA_gene_signatures-Radke_J_et_al_1

Genes (149): ADAMTS7, ADGRB1, ADGRB2, AGMO, AJUBA, ALPK2, ARC, ARHGEF19, B3GALT2, B4GALNT1, BMERB1, BRSK1, C12orf75, C3orf52, CARHSP1, CCN1, CCN2, CDC20, CDC42EP2, CDCA5, CDH24, CDR2L, CDT1, CLCF1, CLDN4, CNIH2, CNTN6, COL12A1, COL1A2, COL20A1, COL5A3, COL9A3, CORO2A, CRABP2, CTXN1, CUEDC1, CYP27C1, DACT3, DDAH1, DENND2A, DLX1, DLX2, E2F2, EDN3, EHD3, EMID1, EML1, EPHA2, EPHB3, EPHB4, F2RL2, FAM171A2, FBLN2, FIBCD1, FLNC, FLRT3, FSCN1, FSD1, FZD2, G0S2, GDNF, GLI2, GLRB, GP1BB, GPC3, GPT2, HOMER3, HOXB9, IER3, IL11, IL6, INAVA, IQGAP3, ITGB5, KCNG1, KCNN2, KCNN4, KIF18B, KLF4, KLF5, KRT81, LMO7, LOX, LOXL2, LOXL3, LRRC15, LYPD6, MAPK8IP1, MEOX2, MMP15, MMP2, MMP3, MSLN, MSRB3, MYBL2, NACAD, NEGR1, NGFR, OAF, OSR2, PALM, PALM2AKAP2, PDLIM2, PDZD4, PHLDB2, PLCB1, PLEKHH3, PLK1, PPM1J, PPP1R18, PRICKLE2, PRR16, PTPRF, PTX3, RND3, RRM2, S100A2, SACK1D, SAPCD2, SEMA3D, SEMA6C, SERINC2, SERTAD4, SLC12A8, SLC18A1, SLC29A4, SLC2A4RG, SLC35E4, SLC35F1, SLC45A3, SLIT2, SLITRK6, SORCS2, SOX11, SPEG, SULT1E1, SV2A, SYTL5, TGFA, TIMP4, TMEM108, TMEM158, TMEM179, TMEM200C, TNFAIP2, TRAM2, TSPAN13, TUBB2B, UHRF1
Column: 401_2024_2694_MOESM13_ESM.xlsx-GSVA_gene_signatures-Radke_J_et_al_2

Genes (125): ACVR1B, ANG, ANGPT1, ANGPTL4, AREG, AXL, BEX3, BMP2, BMP6, C3, CCL1, CCL13, CCL16, CCL2, CCL20, CCL24, CCL26, CCL3, CCL3L1, CCL4, CCL5, CCL7, CCL8, CD55, CD9, CSF1, CSF2, CSF2RB, CST4, CTNNB1, CTSB, CXCL1, CXCL10, CXCL12, CXCL16, CXCL2, CXCL3, CXCL8, CXCR2, DKK1, EDN1, EGF, EGFR, EREG, ESM1, ETS2, FAS, FGF1, FGF2, FGF7, GDF15, GEM, GMFG, HGF, HMGB1, ICAM1, ICAM3, IGF1, IGFBP1, IGFBP2, IGFBP3, IGFBP4, IGFBP5, IGFBP6, IGFBP7, IL10, IL13, IL15, IL18, IL1A, IL1B, IL2, IL32, IL6, IL6ST, IL7, INHA, IQGAP2, ITGA2, ITPKA, JUN, KITLG, LCP1, MIF, MMP1, MMP10, MMP12, MMP13, MMP14, MMP2, MMP3, MMP9, NAP1L4, NRG1, PAPPA, PECAM1, PGF, PIGF, PLAT, PLAU, PLAUR, PTBP1, PTGER2, PTGES, RPS6KA5, SCAMP4, SELPLG, SEMA3F, SERPINB4, SERPINE1, SERPINE2, SPP1, SPX, TIMP2, TNF, TNFRSF10C, TNFRSF11B, TNFRSF1A, TNFRSF1B, TUBGCP2, VEGFA, VEGFC, VGF, WNT16, WNT2
Column: 401_2024_2694_MOESM13_ESM.xlsx-GSVA_gene_signatures-Unnamed_16

Genes (33): ACTA1, CRK, CRKL, DOCK1, ELK1, FOS, GAB1, GRB2, HGF, HRAS, ITGB1, JUN, MAP2K1, MAP2K2, MAP4K1, MAPK1, MAPK3, MAPK8, MET, PAK1, PIK3CA, PIK3CG, PIK3R1, PTEN, PTK2B, PTPN11, RAF1, RAP1A, RAP1B, RAPGEF1, RASA1, SOS1, STAT3
Column: 401_2024_2694_MOESM13_ESM.xlsx-GSVA_gene_signatures-Unnamed_17

Genes (92): AARD, ABI2, ANO1, ANO4, APLP1, AQP1, AQP3, AXL, B4GALNT1, BMERB1, BMPER, C3orf80, CAMK2N1, CHST7, CLDN2, CLIP3, CLMP, CLU, COL1A2, CXCL14, DLG3, DLG4, DOCK4, EFHC2, EGR1, ELOVL4, FAM168A, FAM20A, FN1, FNDC4, FSD1, GAP43, GGN, GLIS3, GRIA2, H2BC18, IGFBP3, IL11, IL15, INHBB, INPP5J, ITGB5, JAKMIP2, KALRN, KCNA4, KCNG1, KCTD17, KIF16B, LCT, LOXL3, MAP1B, MEDAG, MEGF11, MRC2, MYCBPAP, NDRG4, NGFR, NHSL2, NNMT, NOS2, NTM, PALM2AKAP2, PCNX2, PLEKHG5, PODXL, PRKAR2B, PSD2, PTPRN, RAET1G, RASL12, RTL5, SERPINE1, SFXN5, SLC16A2, SLC45A1, SLC6A6, SMAD5, SNRPB2, ST8SIA5, STC1, STEAP2, SYN1, TGM2, THBS1, TNFRSF25, TOX2, TREM1, TRIM14, TXNDC15, VIT, VSIR, ZNF287
Column: 401_2024_2694_MOESM13_ESM.xlsx-GSVA_gene_signatures-Unnamed_18

Genes (88): ADM, AFP, AHR, AK5, ALDH3A1, APOL6, AQP5, BCAR3, BCL2, BCL2L1, BIRC3, BIRC5, BST1, CCND1, CDA, CDH11, CDYL, CEBPA, CEBPB, CEBPD, CLEC14A, CNP, CPEB1, CRIP2, CYP1B1, DDIT4L, EBF1, EPDR1, FBN1, FZD1, FZD2, GPC1, GPM6B, GPRASP3, GRB10, HS6ST2, ICA1, IGFBP7, IL6, KCNN4, KCTD18, MAB21L1, MARK1, MCL1, MGP, MGST2, MSLN, MTAP, MTSS1, MYCN, NDN, NFIX, NT5E, NTN1, NUP58, OPTN, PCDHB7, PCOLCE2, PIK3R1, PMAIP1, POP5, PRRG2, PTN, PTPRF, PTPRS, RNF103, RPL39L, SALL1, SCARA3, SEC61B, SETD6, SETDB1, SFRP2, SIPA1L2, SLIT3, SLURP1, SNX10, TFPI, TGFB1, TGM2, THBS2, TMEM98, TRIM44, TWIST2, ULK1, UPP1, VLDLR, VNN1
Column: 401_2024_2694_MOESM13_ESM.xlsx-GSVA_gene_signatures-Unnamed_19

Genes (23): CCND2, CDK17, CDV3, CHP1, CLIC4, COPA, DDX3X, DHX9, FN1, G3BP2, ITGB6, MCL1, MMP3, NNMT, NUP160, NUP188, PCDH7, S100A9, SRSF6, THBS1, TNC, TP63, TWF1
Column: 401_2024_2694_MOESM13_ESM.xlsx-GSVA_gene_signatures-Unnamed_20

Genes (48): ABCA1, ADM, AGT, AKAP12, ATF3, BCL3, BCL6, C3, CCL2, CEBPD, CTSB, DUSP5, EFNA1, EFNB2, FEM1C, FGA, FGB, FGG, FLNB, FOSL1, GFPT2, HEG1, ICAM1, IGFBP1, JUN, KLF11, LBP, LDLR, NPC1, PALM2AKAP2, PFKFB3, PLA2G6, PLIN3, PLPP3, SAMD4A, SERPINB3, SLC2A14, SLC2A3, SLC4A7, SOCS3, SOD2, STAT2, STAT3, TEAD4, THBS1, TRIB1, UGCG, ZFP36
Column: 401_2024_2694_MOESM13_ESM.xlsx-GSVA_gene_signatures-Unnamed_21

Genes (200): ACKR3, ADM, ADORA2B, AK4, AKAP12, ALDOA, ALDOB, ALDOC, AMPD3, ANGPTL4, ANKZF1, ANXA2, ATF3, ATP7A, B3GALT6, B4GALNT2, BCAN, BCL2, BGN, BHLHE40, BNIP3L, BRS3, BTG1, CA12, CASP6, CAV1, CAVIN1, CAVIN3, CCN1, CCN2, CCN5, CCNG2, CDKN1A, CDKN1B, CDKN1C, CHST2, CHST3, CITED2, COL5A1, CP, CSRP2, CXCR4, DCN, DDIT3, DDIT4, DPYSL4, DTNA, DUSP1, EDN2, EFNA1, EFNA3, EGFR, ENO1, ENO2, ENO3, ERO1A, ERRFI1, ETS1, EXT1, F3, FAM162A, FBP1, FOS, FOSL2, FOXO3, GAA, GALK1, GAPDH, GAPDHS, GBE1, GCK, GCNT2, GLRX, GPC1, GPC3, GPC4, GPI, GRHPR, GYS1, HACL2, HAS1, HDLBP, HEXA, HK1, HK2, HMOX1, HOXB9, HS3ST1, HSPA5, IDS, IER3, IGFBP1, IGFBP3, IL6, INHA, IRS2, ISG20, JMJD6, JUN, KDELR3, KDM3A, KIF5A, KLF6, KLF7, KLHL24, LALBA, LARGE1, LDHA, LDHC, LOX, LXN, MAFF, MAP3K1, MIF, MT1E, MT2A, MXI1, MYH9, NAGK, NCAN, NDRG1, NDST1, NDST2, NEDD4L, NFIL3, NOCT, NR3C1, P4HA1, P4HA2, PAM, PCK1, PDGFB, PDK1, PDK3, PFKFB3, PFKL, PFKP, PGAM2, PGF, PGK1, PGM1, PGM2, PHKG1, PIM1, PKLR, PKP1, PLAC8, PLAUR, PLIN2, PNRC1, PPARGC1A, PPFIA4, PPP1R15A, PPP1R3C, PRDX5, PRKCA, PYGM, RBPJ, RORA, RRAGD, S100A4, SAP30, SCARB1, SDC2, SDC3, SDC4, SELENBP1, SERPINE1, SIAH2, SLC25A1, SLC2A1, SLC2A3, SLC2A5, SLC37A4, SLC6A6, SRPX, STBD1, STC1, STC2, SULT2B1, TES, TGFB3, TGFBI, TGM2, TIPARP, TKTL1, TMEM45A, TNFAIP3, TPBG, TPD52, TPI1, TPST2, UGP2, VEGFA, VHL, VLDLR, WSB1, XPNPEP1, ZFP36, ZNF292
Column: 401_2024_2694_MOESM13_ESM.xlsx-GSVA_gene_signatures-Unnamed_22

Genes (200): ABCB7, ACAA1, ACAA2, ACADM, ACADSB, ACADVL, ACAT1, ACO2, AFG3L2, AIFM1, ALAS1, ALDH6A1, ATP1B1, ATP5F1A, ATP5F1B, ATP5F1C, ATP5F1D, ATP5F1E, ATP5MC1, ATP5MC2, ATP5MC3, ATP5ME, ATP5MF, ATP5MG, ATP5PB, ATP5PD, ATP5PF, ATP5PO, ATP6AP1, ATP6V0B, ATP6V0C, ATP6V0E1, ATP6V1C1, ATP6V1D, ATP6V1E1, ATP6V1F, ATP6V1G1, ATP6V1H, BAX, BCKDHA, BDH2, CASP7, COX10, COX11, COX15, COX17, COX4I1, COX5A, COX5B, COX6A1, COX6B1, COX6C, COX7A2, COX7A2L, COX7B, COX7C, COX8A, COXFA4, CPT1A, CS, CYB5A, CYB5R3, CYC1, CYCS, DECR1, DLAT, DLD, DLST, ECH1, ECHS1, ECI1, ETFA, ETFB, ETFDH, FDX1, FH, FXN, GLUD1, GOT2, GPI, GPX4, GRPEL1, HADHA, HADHB, HCCS, HSD17B10, HSPA9, HTRA2, IDH1, IDH2, IDH3A, IDH3B, IDH3G, IMMT, ISCA1, ISCU, LDHA, LDHB, LRPPRC, MAOB, MDH1, MDH2, MFN2, MGST3, MPC1, MRPL11, MRPL15, MRPL34, MRPL35, MRPS11, MRPS12, MRPS15, MRPS22, MRPS30, MTRF1, MTRR, MTX2, NDUFA1, NDUFA2, NDUFA3, NDUFA5, NDUFA6, NDUFA7, NDUFA8, NDUFA9, NDUFAB1, NDUFB1, NDUFB2, NDUFB3, NDUFB4, NDUFB5, NDUFB6, NDUFB7, NDUFB8, NDUFC1, NDUFC2, NDUFS1, NDUFS2, NDUFS3, NDUFS4, NDUFS6, NDUFS7, NDUFS8, NDUFV1, NDUFV2, NNT, NQO2, OAT, OGDH, OPA1, OXA1L, PDHA1, PDHB, PDHX, PDK4, PDP1, PHB2, PHYH, PMPCA, POLR2F, POR, PRDX3, RETSAT, RHOT1, RHOT2, SDHA, SDHB, SDHC, SDHD, SLC25A11, SLC25A12, SLC25A20, SLC25A3, SLC25A4, SLC25A5, SLC25A6, SUCLA2, SUCLG1, SUPV3L1, SURF1, TCIRG1, TIMM10, TIMM13, TIMM17A, TIMM50, TIMM8B, TIMM9, TOMM22, TOMM70, UQCR10, UQCR11, UQCRB, UQCRC1, UQCRC2, UQCRFS1, UQCRH, UQCRQ, VDAC1, VDAC2, VDAC3
Column: 401_2024_2694_MOESM13_ESM.xlsx-GSVA_gene_signatures-Unnamed_23

Genes (100): AIM2, ANGPTL4, ARHGEF2, AXL, BRIP1, CADM1, CARD19, CD109, CD52, CD82, CDKN1A, CFB, CHI3L1, CIB1, CITED1, CNRIP1, COL6A1, COL6A2, CTNNA1, CXCL8, DBNDD2, DDR1, DRAP1, ENO2, ERO1A, ESYT2, FGFRL1, FN1, FOSL1, FSTL3, GADD45A, GBE1, GLRX, GLRX2, GMNN, GNB2, GPC1, HAPLN3, HPCAL1, HRNR, IGFBP3, IL18BP, JMJD6, LCN2, LOXL2, LTBP2, MAP1B, MT2A, MTHFD2, NECTIN2, NGFR, NNMT, P4HA2, PDXK, PEA15, PFKFB4, PHLDA2, PLAUR, PLEC, PMAIP1, PPFIBP1, PPL, RAB36, RHOC, RIN1, S100A10, S100A16, S100A4, SDC4, SEC14L2, SERPINE1, SESN2, SH3BGRL3, SLC16A3, SLC16A6, SLC22A4, SLC25A37, SLC2A1, SOD2, SPATA13, SPHK1, STRA6, TBC1D8, TCN1, TENT5A, TIMP1, TMEM45A, TMSB10, TMT1B, TNFRSF12A, TREM1, TRIM47, TRIML2, TUT7, TYMP, UBE2C, UBE2J1, UPP1, UTS2, ZYX
Column: 401_2024_2694_MOESM13_ESM.xlsx-GSVA_gene_signatures-Tirosh_I_et_al

Genes (100): ABCB5, ACSL3, ADSL, AKR7A2, ALDH7A1, APOE, ARPC1B, ASAH1, ATP6V1B2, BNC2, C21orf91, CAPN3, CD99, CDH1, CDK2, CELF2, CHL1, CNDP2, CPNE3, CTSA, CTSK, CYP27A1, DNAJA4, DOCK10, EIF3E, ELOVL2, ERBB3, ERGIC3, ETV5, EXOSC4, FDFT1, FOSB, GLMP, GNPTAB, GPNMB, GPR143, GRN, GYG2, HACD3, HMCN1, HPGD, HPS5, IGSF11, IGSF8, IRF4, JUN, KLF6, LIMA1, LOXL4, LZTS1, MAGED1, MITF, MLANA, MLPH, MTMR2, MYC, MYO10, OSTM1, PDE10A, PIGS, PIGY, PIR, PLK2, PLP1, PMEL, PON2, PTPRZ1, QPCT, RAB38, RAP2B, RDH11, RELL1, ROPN1, S100B, SCAMP3, SDCBP, SGK3, SIRPA, SLC18A1, SLC19A1, SLC19A2, SLC24A5, SLC25A5, SLC35B4, SLC45A2, SLC7A5, SNCA, SORT1, STAM, STX7, SUSD5, TBC1D7, TFAP2A, TM7SF3, TMEM98, TNFRSF14, TOB1, TYR, VPS35L, WDR91
Column: 401_2024_2694_MOESM13_ESM.xlsx-GSVA_gene_signatures-Tirosh_I_et_al_1

Genes (90): ABCA5, ABTB2, AKAP12, AKAP9, ANKRD30B, APBB2, ARHGAP31, ARID5B, ATRNL1, BCL2, BNC2, CADPS2, CCND3, CDH1, CDH4, CERS4, COL25A1, CPEB3, DAAM2, DIP2B, ECHDC2, ELOVL2, EYA1, FBXL7, FGD4, FKBP5, FXYD3, GAREM1, GAS7, GYG2, HIPK2, IFI16, IMMP2L, ITPR1, KCNJ13, KCNQ5, KIRREL1, LHFPL3, LONP2, MAP2, MAPK10, MAPK4, MET, MLPH, MT-ATP6, MT-ATP8, MT-CO1, MT-CO2, MT-CO3, MT-ND1, MT-ND3, MT-ND4, MT-ND4L, MT-ND5, MTHFD1L, MTSS1, MYO10, MYO1D, NAALADL2, NBPF11, NCAM1, NIBAN1, NRG3, OTUD7B, PAG1, PARVB, PDE10A, PDZD2, PLEKHA2, PMEL, POLR2F, PPARGC1A, PRELID2, PRKCA, PYGL, RBMS3, RGS20, RUNX1, SAMHD1, SEPTIN9, SGK3, SGSM2, SHTN1, SLC39A11, ST3GAL1, ST6GALNAC3, STOX2, TRPM1, TTN, WARS1
Column: 401_2024_2694_MOESM13_ESM.xlsx-GSVA_gene_signatures-Biermann_J_et_al

Paper: PMC10884227 (part 1 of 6)
